Source: Rummagene, which extracts columns of genes from supplementary tables. Genes are given as human symbols even where the study used another organism, and not in the table's order.

Genes (8): ATP5PF F10 F2 F3 F5 F7 F8 F9
Column: biomimetics-10-00218.nxml-Table_6-Function

Paper: PMC12024978
